Source: Rummagene, which extracts columns of genes from supplementary tables. Genes are given as human symbols even where the study used another organism, and not in the table's order.

Genes (13): CXCL12, PTEN, RAB5B, CCNG2, PDCD4, PDGFB, ATG5, PPP2CA, E2F1, DUSP14, AQP5, ADIPOQ, STMN1
Column: diagnostics-11-02151.nxml--Target_Gene_Signal_Pathway
Caption: Finally, we summarized miRNAs involved in breast cancer progression and showed them in **Table 1**  Exosomal miRNAs involved in breast cancer progressionE2F1E-cadherinEphrin A3 and PTP1BCDX2/HOXA5PDCD4PDGFBHIF-1 alphaZEB2 and SEC23ADUSP14AQP5RAB5BPPP2CAMAGI2/PTEN/PI3KSOCS3 and PIAS3CXCL12STMN1PTENADIPOQCCNG2ATG5

Paper: PMC8622700
